Paper: PMC9653681
Gene lists read by software from the paper's tables and supplementary files (Rummagene). Names were converted to human gene symbols, whatever the organism studied; row order is not kept.

Column: ijms-23-12794.nxml--Name
Caption: an apoptosis marker, Bcl-2; an antiapoptotic marker, AQP1 and AQP2, overnight at 4 °C. **Table 2**  Primary antibodies applied for immunohistochemistryNF-kBBAXBcl-2AQP1AQP2
Genes (5): BAX, BCL2, NFKB1, AQP1, AQP2
